Gene lists read by software from the paper's tables and supplementary files (Rummagene). Names were converted to human gene symbols, whatever the organism studied; row order is not kept.

Genes (44): ALK ATM ATR ATRX AURKA AURKB BAP1 BARD1 BCL2 BRCA1 BRCA2 BRD4 CCNE1 CDK2 CDK4 CDK6 CDK7 CDK9 CDKN2A CDKN2B CHEK1 CHEK2 EGFR FGFR1 FGFR2 KIT KRAS MDM2 MET MTOR MYCN NAA10 PARP1 PDGFRA PTEN RB1 SMARCA4 SMARCB1 STK11 TERT TP53 TSC1 TSC2 WEE1
Column: 12967_2024_4954_MOESM2_ESM.xlsx-Table_S1-Supplementary_Table_1_Potentially_actionable_copy_number_variants

Genes (481): A2ML1 AARS2 ABCB6 ABCD4 ABL2 ACCSL ACSS2 AGAP3 AGBL3 AGPAT4 AHNAK AJUBA ALDH1L2 ALK ALKAL1 ALOX12B ALOXE3 ANAPC7 ANK2 ANO9 ANXA13 ARMCX2 ASAP2 ASB15 ASCC3 ATF7IP2 ATM ATR ATXN7L1 AZGP1 B3GNT7 B4GALNT2 BAZ2B BBOX1 BBS1 BCAN BCAR3 BCL6 BCORL1 BICC1 BMPER BOC BPI BPIFC BPTF BSPH1 C14orf93 C1QTNF5 C7 CALCR CAMSAP1 CAMTA1 CAPN14 CARD16 CATSPERT CCT7 CD163 CD276 CD34 CD55 CDC14B CDCA3 CDCP1 CDK12 CEBPB CELF4 CEP68 CERK CFAP54 CFHR1 CHD4 CKAP5 CLCN4 CNGB1 CNMD CNTN6 COL27A1 COL5A2 COL5A3 COL7A1 COL8A1 CORO1C CPAMD8 CPSF1 CSDC2 CSMD3 CSNK1G1 CSRNP3 CUL4A CYFIP1 CYP2C8 CYP39A1 DAB2IP DACT2 DCHS1 DCHS2 DCTPP1 DDX19B DDX47 DECR2 DGAT1 DHCR24 DHRS7B DKK2 DMBT1 DNA2 DNAH6 DNAH9 DOCK3 DOCK7 DPYD DSPP DST DUS2 DYM ECI1 EDIL3 EDRF1 EFCAB5 EIF4G1 ELAVL3 ELAVL4 EML2 ENKUR ENPP3 ENPP7 EPDR1 EPHB1 EPHB6 EPHX3 EPS15L1 ESRP1 ETV4 EXOC4 EYA4 EZR FAM186A FAT2 FBN1 FCHSD1 FERMT3 FLACC1 FLRT1 FLT3 FMNL3 FOXN1 FRAS1 FREM2 FZD9 G6PC2 GALNT16 GAPVD1 GARIN3 GARNL3 GARRE1 GATA2 GBA2 GBF1 GC GFUS GKN1 GLI3 GNAS GP2 GPATCH3 GPNMB GPR45 GPR61 GPRC5B GRB14 GRIN3A H1-2 HAMP HCRTR2 HDAC4 HEATR6 HEG1 HHIP HIRA HMCN1 HOXC13 HOXC8 HSPA12B HTR3E HUWE1 IFRD1 IGF2BP1 IGF2BP2 IL4R INSYN2B IQGAP1 IRAG1 JAG1 KBTBD2 KBTBD6 KCNC4 KCNH6 KCNJ11 KCNJ2 KCTD11 KDF1 KDM8 KIAA1549 KIAA1549L KIF16B KIF5C KLB KLHDC2 KLHL13 KLHL32 KLK13 KLK5 KMT2E KRT23 KRT27 KRT36 KRT72 KRTAP1-3 KYNU LAMA3 LBR LDLRAD3 LGR4 LGSN LHX8 LPA LRP1B LRP4 LRRC4C LRRC55 MACF1 MAP2K7 MAP3K5 MAST3 MATK MCHR1 MCOLN1 MDGA2 MEGF8 MEOX1 MGAM MINDY4 MLH1 MMAB MPHOSPH9 MTCH2 MTHFD2 MTMR10 MUC2 MYF6 MYH15 MYH6 MYH8 MYO16 MYO3A NACC1 NCOA5 NEUROD6 NEXMIF NFYA NLRP11 NLRP8 NLRP9 NOTCH2 NPHS2 NR1H3 NR1I2 NRIP1 NRROS NTNG2 NUP85 NYAP1 OBSCN ONECUT3 OPALIN OR10A4 OR1D2 OR2AK2 OR51L1 OR51S1 OR5P3 OR6C65 OR8B4 OSBP OTOS OXCT1 PACS2 PAFAH2 PALLD PAPSS2 PAXX PCDH15 PCDHGA1 PCSK5 PDE7B PDIA6 PDS5B PER1 PGLYRP3 PHF12 PHTF2 PI4K2B PIEZO2 PIK3C2G PIK3CA PIK3R2 PIRT PKHD1 PLEC PLEKHA7 PLIN3 PLPP7 PNPLA8 POLK POLQ POM121L2 POR POSTN PPM1A PRDM2 PRICKLE3 PRL PROSER1 PRPF40A PRPSAP2 PRSS16 PRSS48 PSMC2 PSME4 PTCH2 PTGDR PTPN14 PTPN22 PTPRB PTPRZ1 PYGL QSER1 RAB35 RAD54L RANBP9 RASAL2 RASAL3 RASSF6 RBL1 RBM20 RBM28 RBMS2 RECQL5 RERGL RET REV1 RLF RNASEL ROS1 RPL10L RPL35 RPL3L RPL5 RYR1 RYR2 SASH1 SAXO4 SCN10A SCN1A SCRN3 SDK1 SEC24A SEMA3E SEPTIN9 SERAC1 SERPINB3 SERTAD3 SFTPD SH3RF3 SHROOM2 SLC1A3 SLC25A35 SLC26A3 SLC2A5 SLC30A2 SLC4A5 SLC5A11 SLC6A19 SLC6A2 SLIT1 SLIT2 SLITRK1 SLITRK2 SLITRK3 SMAD2 SMAD6 SMC1A SMPDL3A SNRNP200 SON SOS2 SOX2 SOX9 SPATA46 SSH2 STOM STRADA STRN3 SULF1 SUPT6H SVEP1 SYCP1 SYNE1 SYT10 TANC2 TBATA TBC1D24 TCHP TDRD9 TELO2 TEP1 TF TGFBRAP1 THBS2 THSD7B TIE1 TLE1 TLL2 TLNRD1 TMC5 TMCC2 TMEM102 TMEM126A TMEM171 TMEM63B TNC TNIP1 TNK2 TNKS TNNT2 TNS1 TP53 TRIM46 TRIP10 TROAP TRPS1 TTC33 TTLL10 TTN TUBB6 TULP4 TXNDC2 U2SURP UBE3B UBR1 UCP3 UGDH UGT2B4 ULK4 USP34 USP38 VAV1 VPS16 VWA8 WDFY3 WDR72 WNT1 ZAP70 ZBTB2 ZDBF2 ZFHX3 ZKSCAN2 ZMIZ1 ZMYND8 ZNF223 ZNF236 ZNF292 ZNF418 ZNF423 ZNF503 ZNF507 ZNF561 ZNF628 ZNF70 ZNRF3 ZRANB1
Column: 12967_2024_4954_MOESM2_ESM.xlsx-Table_S4-Unnamed_6

Paper: PMC10863144
